Paper: PMC9162580
Source: Rummagene, which extracts columns of genes from supplementary tables. Genes are given as human symbols even where the study used another organism, and not in the table's order.

Column: Table_1.xlsx-Sheet1-Unnamed_1
Caption: immune-inflammatory response and transcriptomic data validation. Specific primers of related genes are shown in **Supplementary Table 1**  Click here for additional data file
Genes (18): BCL2L1, BIRC2, BIRC3, CYLD, FBXW5, HSPA12A, HSPA13, IFI30, IPMK, NFKBIA, PARP14, PTGER4, RBCK1, SIRT6, TBCC, TNFAIP3, TRAF2, ZNF423
